Source: Rummagene, which extracts columns of genes from supplementary tables. Genes are given as human symbols even where the study used another organism, and not in the table's order.

Genes (6): C2 C7 C3 C5 C4A C6
Column: pone.0134434.s001.docx-1-Unnamed_0; pone.0134434.s001.docx-2-Unnamed_0; pone.0134434.s001.docx-3-Unnamed_0
Caption: Raw data used in the present study.(DOCX)  Click here for additional data file

Paper: PMC4524603
